Paper: PMC8674954
Gene lists read by software from the paper's tables and supplementary files (Rummagene). Names were converted to human gene symbols, whatever the organism studied; row order is not kept.

Column: DataSheet_2.docx-1-Gene
Caption: profile the expression of a set of selected genes from our previous study ( **Supplemental Material, Method & Tables, Table 2**)  Click here for additional data file
Genes (15): CCNE1 CD38 CD86 CDK6 DNMT1 E2F1 FCER2 HIF1A ICOSLG MAPK1 MKI67 NFKB1 SOCS5 STAT4 TET2
